Source: Rummagene, which extracts columns of genes from supplementary tables. Genes are given as human symbols even where the study used another organism, and not in the table's order.

Genes (23): PIGV PIGQ PIGP PIGL PIGB PIGW DPM1 PIGU PIGK ARV1 PIGO PIGG PIGT PIGS PGAP3 GPAA1 MPDU1 PIGA PGAP1 PIGH PGAP2 PIGY PIGN
Column: Table_1.DOCX-0-Gene
Caption: in sections 2.5 and 2.6. Every study eligible for the synthesis is listed in **Supplementary Table 1**  Click here for additional data file

Paper: PMC8763846
